Paper: PMC11799017
Source: Rummagene, which extracts columns of genes from supplementary tables. Genes are given as human symbols even where the study used another organism, and not in the table's order.

Column: 108_2024_Article_1797.nxml-Tab_1-Gen
Genes (13): ABCC8, APPL1, BLK, CEL, GCK, HNF1A, HNF1B, HNF4A, INS, KCNJ11, KLF11, NEUROD1, PAX4
